Gene lists read by software from the paper's tables and supplementary files (Rummagene). Names were converted to human gene symbols, whatever the organism studied; row order is not kept.

Genes (10): CCND2, CSNK2A1, FUT4, HPCAL1, LHX1, PRICKLE1, PRTG, SLC2A1, SLC38A1, TIPARP
Column: CN-19-383.nxml--Unnamed_0
Caption: **2**  Neuronal excitability genes upregulatedSLC38A1HPCAL1CCND2PRTGFUT4LHX1CSNK2A1TIPARPSLC2A1PRICKLE1

Paper: PMC8033965
